Paper: PMC8148482
Gene lists read by software from the paper's tables and supplementary files (Rummagene). Names were converted to human gene symbols, whatever the organism studied; row order is not kept.

Column: aging-13-202957-s003.doc-0-Unnamed_0
Caption: all the 240 DEGs were still significant in the combined dataset (Figure 2F and **Supplementary Table 2**)
Genes (240): AADAT, ACSM3, ADAMTS13, ADH1B, ADH4, ADRA1A, AKR1D1, ALDH8A1, ALDOB, AMDHD1, ANGPTL6, ANK3, ANLN, ANTXR2, APOA5, APOF, ASPA, ASPM, ASS1, AURKA, AZGP1, BBOX1, BCO2, BDH2, BUB1B, C7, C9, CAP2, CCBE1, CCNB1, CCNB2, CCNE2, CD163, CD1D, CD5L, CDA, CDC20, CDCA3, CDH19, CDK1, CDKN2A, CDKN2B, CDKN2C, CDKN3, CENPF, CENPW, CETP, CHST4, CLEC1B, CLEC4G, CLEC4M, CLRN3, CLTRN, CNTN3, CNTN4, COL15A1, COLEC10, COLEC11, CRHBP, CXCL12, CXCL14, CYP1A2, CYP26A1, CYP2A6, CYP2A7, CYP2B6, CYP2C8, CYP39A1, CYP4V2, DAB1, DACH1, DCN, DIRAS3, DLG5, DLGAP5, DMGDH, DNASE1L3, DPT, DTL, DUSP1, ECM1, ECT2, EDNRB, EML6, ENO3, EPB41L4B, ESR1, ETS2, FBP1, FCGR2B, FCN2, FCN3, FEZ1, FLVCR1, FOS, FOSB, FREM2, FXYD1, GADD45B, GBA3, GCDH, GCH1, GGT5, GHR, GJC1, GLS2, GLYAT, GNMT, GPC3, GPM6A, GPR180, GRAMD1C, GREM2, GSPT2, GSTZ1, HAMP, HAO2, HBB, HGF, HHIP, HMMR, HOXA13, HS3ST3B1, IDO2, IGF2BP3, IGFBP3, IL1RAP, INMT, IRX3, ITGA9, KBTBD11, KCND3, KIF11, KIF14, KIF20A, KIF4A, KMO, LCAT, LCN2, LHX2, LIFR, LPA, LY6E, MAN1C1, MARCO, MASP1, MASP2, MCC, MELK, MFSD2A, MOGAT2, MRAP2, MRC1, MS4A6A, MT1E, MT1F, MT1G, MT1H, MT1M, MT1X, MT2A, MYO10, N4BP2L1, NCAPG, NDC80, NDRG2, NEK2, NPY1R, NR4A3, NRG1, NUF2, NUSAP1, OIT3, OLFML3, PAMR1, PBK, PCDH9, PDE7B, PHYHIPL, PITPNM3, PLAC8, PLD1, PLG, PON3, PPP1R3B, PRC1, PRKAR2B, PROM1, PTPRS, RAB3B, RACGAP1, RBM24, RBMS3, RDH16, RIPOR3, RND3, RNF125, RRM2, RSPO3, SACK1D, SEMA6D, SERPINA4, SFN, SHBG, SKAP1, SLC22A1, SLC38A4, SLC4A4, SLC7A2, SLCO1B3, SLCO4C1, SMPX, SOCS2, SPART, SPINK1, SQLE, SRD5A1, SRPX, ST6GAL2, STAB2, STEAP4, SYTL5, TACSTD2, TAT, TCIM, TFPI2, TGFA, THRSP, TLCD4, TOP2A, TP53I3, TRIM71, TSPYL5, TTC36, TUBE1, VSIG4, XDH, ZG16, ZGPAT, ZIC2

Column: aging-13-202957-s006.doc-0-Target_Gene
Caption: obtained, including 10 function MTIs, 417 weak function MTIs, and one none function MTI (**Supplementary Table 5**)
Genes (10): ASPM, AURKA, CCNB1, CDKN3, CENPF, NEK2, NUF2, PRC1, RACGAP1, TOP2A
